Paper: PMC2787274
Gene lists read by software from the paper's tables and supplementary files (Rummagene). Names were converted to human gene symbols, whatever the organism studied; row order is not kept.

Column: ar2767.nxml--Proinflammatory
Caption: in that they increase IL-1Ra and, to a lesser extent, decrease IL-1 production (Table **2**)  Cytokine roles categorized according to their contribution to inflammation in rheumatoid arthritisTNFIL-1IL-12IL-15IL-17A/IL-17FIL-18CXCL8CCL3CCL2
Genes (7): CCL2, IL15, IL18, CCL3, CXCL8, TNF, IL1B
